Source: Rummagene, which extracts columns of genes from supplementary tables. Genes are given as human symbols even where the study used another organism, and not in the table's order.

Genes (240): ABI1 ACO1 ACY1 ADAMTS1 ADCY5 ADD1 ADGRG2 ADORA1 AKAP1 APLP2 APOC2 ARHGAP9 ARL2 ARMC2 ATM ATR B3GALT5 B3GAT1 BACE1 BAZ2B BFSP2 BMP10 BMP2 BRAF BSND CADPS2 CD163 CES3 CHN1 CHST8 CHUK CLPS CNTN2 COMT CORO1A CSTA CSTB CTCF CTDP1 CTRC CXCL11 CXCR6 CYP4A11 DAB1 DAZ4 DDX53 DGKE DLX6 DNAJC10 DPF3 EEF1A1 EPHB4 ERN1 F2RL1 F2RL2 F2RL3 FAM20C FBXL4 FGA FGF23 FGF9 FLRT3 FMOD FOXA2 G6PD GAGE6 GALT GBA3 GFRA2 GJB6 GNPAT GPR19 GPSM3 GREM1 GRK2 GULP1 GYPA HAVCR2 HBB HLA-DRB4 HPRT1 HSD11B2 HSF1 IAPP IFT122 IHH IKBKG ILK INSIG2 ISL1 ITGAX KCNAB2 KCNJ15 KCNMB1 KCNT1 KIF14 KIF1C KISS1R KLK15 KPNB1 LAMC3 LCT LMAN2L LMO7 LRBA LUC7L LYPLA1 LZTR1 MAGEA2B MAP3K11 MAP3K7 MAZ MEFV MORF4L1 MPDU1 MPP1 MS4A2 MT1A MUC7 MYF6 MYLIP MYLK2 MYO5A MYO5C NDRG1 NDUFV1 NEFL NFATC2 NISCH NLGN1 NME1 NOL3 NOX4 NR0B2 NR5A2 NTN1 NUDT1 NUP62 P2RY12 P2RY2 PABPC1 PACRG PDCD1 PDE1B PDE3B PDE6D PDGFRB PGGT1B PGM5 PIK3C2A PLVAP POLR2A PPP1R2 PPP1R3B PPP1R9B PPP2CA PPP6C PRKAG3 PRKN PRPF31 PSMB10 PSMD13 PTPN22 RAB37 RAD52 RAN RB1 RELA RGS14 RNF146 RNF170 RNF186 RNF31 RORC RPL10 RPL14 RPL15 RPL17 RPL18 RPL21 RPL24 RPL38 RPL5 RPS10 RPS2 RPS21 RPS3 RPS6 RPS7 RRM1 RYR1 SELE SENP8 SERPINA1 SERPINE2 SGCZ SHARPIN SIRT7 SLBP SLC25A1 SLC25A19 SLC35F1 SLC6A14 SLC6A2 SLITRK6 SOS1 SOX2 SPATA2 SRP72 SSTR3 STAR STK39 SULT2B1 TBK1 THRB TLR3 TMPRSS2 TMSB10 TNFRSF1B TNFRSF4 TNIP1 TPM4 TPT1 TRAF6 TRIB3 TRPM2 TRPV3 TUFM UBB UBE2D3 UBN1 UBQLN2 USP2 VIP ZBTB16 ZFP36 ZFYVE27 ZIC3 ZNF526 ZNF646
Column: mmc3.xlsx-Sheet1-Table_S2_Hit_genes_of_TLR3_mediated_NFkB_activation_having_known_association_with_human_diseases_Related_to_Figure_1
Caption: large number of the genes identified in our study are associated with several diseases (**Table S2**)  Table S2. Hit Genes of TLR3-Mediated NFkB Activation Having Known Association with Human Diseases, Related to Figure 1

Paper: PMC7393402
